Paper: PMC4838358
Gene lists read by software from the paper's tables and supplementary files (Rummagene). Names were converted to human gene symbols, whatever the organism studied; row order is not kept.

Column: supp_gkv1503_nar-01927-met-n-2015-File009.xlsx-MM_metvar_csv-Unnamed_3
Caption: SUPPLEMENTARY DATA
Genes (35): TNFRSF10B ASH2L PPARGC1A ABR TBC1D16 IWS1 TP53INP1 APBB2 PRKCB MYOM2 GPC1 BAIAP2 CHUK IFT172 GJC1 SNX5 ADCY9 DOCK9 ATP5MJ IQGAP2 OGDHL ZNF329 WRAP53 IPMK TRAF3 EXD3 PRAME PRDM1 TNFAIP8 LMF1 ANO9 TSNARE1 PAX6 AKNA MECOM

Column: supp_gkv1503_nar-01927-met-n-2015-File007.xlsx-MM_expmetcnv_csv-Expression; supp_gkv1503_nar-01927-met-n-2015-File007.xlsx-Sheet1-gene
Caption: SUPPLEMENTARY DATA
Genes (24): JAG1 MACROD2 VSIG10 CCR6 TMEM87B MERTK NRG3 C9orf85 FLRT3 TP53 CDKN2B SLC25A18 ABRA NUDCD1 CYP2D6 PRKN STK32B CLCNKA TMEM102 MAML2 DRC7 TULP4 APOBEC3A CDKN2A

Column: supp_gkv1503_nar-01927-met-n-2015-File010.xlsx-MM_expmetcnv_csv-Expression
Caption: SUPPLEMENTARY DATA
Genes (172): MAML2 DCST2 SRGAP3 VRK2 ZC3H3 CREB5 FARS2 TBX3 INSRR ADAM15 FANCF HACD1 NALCN STK32B ATOH1 CRPPA CDNF TLN2 IL17RA TWIST1 ZNF706 SPPL3 KCNV1 JTB IKZF2 SAMD5 UBAC2 ANO10 DTNBP1 PDE10A JHY TBXT TMEM65 KANK3 GHRL ZDHHC3 SLMAP CHCHD3 PRKN HCN3 MATN2 MRPS21 LRRK2 BTBD9 MED13L LRRC2 NEDD9 HLA-DQB1 KLF10 FGFR2 CDYL NUP88 KIAA1217 IL17RE CCDC15 MYRIP VAMP2 RIPOR2 PTPRD ARID1B CPS1 NBN FAM107B SLC25A35 TEC VILL MICAL3 SCARF2 APOBEC3D PIK3R5 SNED1 KLHL22 ELP4 PYGO2 VSIG10 MERTK TIAM2 THAP7 SPAG16 TTC22 L3MBTL4 TELO2 SNX22 GATAD2B UST TMEM121B HTR7 FBXL17 RAB18 BCL6B SLC2A9 LHFPL4 KIF1A MKX SYDE2 WDR72 RAB8B GAS2 PPM1E ABCG2 ZNF501 CCR2 BRAF TASP1 APH1B C4A MTERF3 TAF3 CREB3L4 SNAP25 MTHFD1L USP6 SLC6A20 BMI1 COMMD3 OASL CHFR CSGALNACT2 ATP11A ENKUR GFOD1 CCDC116 ATF6 GATA3 WDR27 SVIP PET117 ZFPM2 LZTFL1 ZFYVE28 PACRG ISM1 PRTFDC1 ENY2 SCARB1 FBLN7 FBXL16 ZNF197 ZC3H8 NLRC3 RNF182 DECR1 DAPK2 NUDCD1 ABRA RNF144B GLMP ERBB4 ZCCHC7 TP53 APBB1IP OSGIN2 PPM1L ACADL CDKN2A TFAP2A ITIH5 TAS2R20 RUNDC3B GALK2 COL18A1 KCNK12 TNKS QKI NTRK1 EPS15 ESF1 OAS2 MAP2 HAX1 PXK NCOR2

Column: supp_gkv1503_nar-01927-met-n-2015-File008.xlsx-MM_expvar_csv-Expression
Caption: SUPPLEMENTARY DATA
Genes (43): ANKS3 LMF1 EXD3 SLFN13 GPC1 DOP1A ABCA1 HLA-DRB5 HIBCH CNTNAP3B MCF2L2 SLC14A2 FAM86B2 GSDMC CD109 PVALB ATF5 ARHGAP22 OGDHL LAMP5 MUC20 ZNF180 PRSS3 BAIAP2 FGFR3 ASH2L TBC1D16 ADGRE2 APBB2 DCAF16 PPARGC1A ANO9 LGALS14 DPP10 NCAM1 ADGRG5 FHDC1 TRAT1 EXPH5 ARHGEF18 TMEM132B HPSE NPW
